Gene lists read by software from the paper's tables and supplementary files (Rummagene). Names were converted to human gene symbols, whatever the organism studied; row order is not kept.

Genes (29): CKMT1A CPS1 AHCY MAT2A GPD1 RPL24 SRC PLG RPL37A B3GALT6 RPL15 GPX3 SDC4 ALB PC SLC2A3 GSTA1 LYVE1 ALDOA ALDH1L1 RAC1 ALDH1A1 GPX1 VEGFD VCAN RETN SERPINE1 OMD TKT
Column: v1.xml-Table_2-Proteins

Paper: PMC13724592
